Paper: PMC11567010
Source: Rummagene, which extracts columns of genes from supplementary tables. Genes are given as human symbols even where the study used another organism, and not in the table's order.

Column: sciadv.adp3751_sm.pdf-6-Gene
Genes (8): AHSA1, ANK2, ANK3, CSMD1, CTNNA2, HRC, PLEKHG1, UBN2
